Paper: PMC4063600
Source: Rummagene, which extracts columns of genes from supplementary tables. Genes are given as human symbols even where the study used another organism, and not in the table's order.

Column: ol-08-01-0223.nxml--Target_gene
Caption: cell nuclear antigen (PCNA) and glyceraldehyde-3-phosphate dehydrogenase (GAPDH) genes were obtained from Primer-BLAST (http://www.ncbi.nlm.nih.gov/tools/primer-blast/; **Table I**)  Primer sequencesTNF-αIL-18MCP-1iNOSACEAT-1RVEGFCATPCNAGAPDH
Genes (7): ACE CAT CCL2 GAPDH IL18 PCNA VEGFA
